Paper: PMC11614549 (part 1 of 2)
Gene lists read by software from the paper's tables and supplementary files (Rummagene). Names were converted to human gene symbols, whatever the organism studied; row order is not kept.

Column: PHY2-12-e70143-s006.xlsx-MC_FC_padj-Unnamed_6
Genes (20): COL11A1, GRK3, THRAP3, NPRL3, HERC2, KIF21B, PPP2R5C, PLCD1, MRC2, GABBR1, PCDH7, TNS3, MAT2B, HEATR5B, MAP3K5, NAV3, SBSPON, PYCR1, PCDH10, FTO

Column: PHY2-12-e70143-s002.xlsx-MCD_FCD_padj-Unnamed_6
Genes (40): CS, SPDL1, DPYD, ABCB7, TNRC18, CCDC88A, TMEM135, MAP3K4, PPP2R1B, TPI1, IL6ST, ICA1, MSMO1, STT3A, FAT4, SPTBN1, TOP2B, EPHA4, DYNC2H1, PLEC, ATF7IP, IGF2R, MRPL19, PDAP1, LYRM2, PTPN13, ITSN2, HERC2, PHF2, ACACA, SYCP3, AAAS, CD47, ZFX, DUSP11, WDFY3, RIC1, ESYT2, TMEM176B, NRXN1

Column: PHY2-12-e70143-s015.xlsx-MFGR_FFGR_padj-Unnamed_6
Genes (51): PBRM1, PLCB4, SUCLG2, ZMYND11, POLR2D, SSR1, CPEB2, POLR2E, PYGL, SMG1, CARMIL1, LGR4, CPQ, ANXA4, RIGI, CUL1, FBXO8, BUB3, SLC2A3, WHRN, XRCC1, HERC2, ZMIZ2, AASS, USP33, RPS6KB1, CACNB3, DCTN3, ARID5B, UBAP1, CRABP1, DHTKD1, PRIM2, PGM3, OS9, PAPOLA, STK10, KIF3A, BIRC6, COL16A1, CREBBP, AMPD3, ERCC1, AK2, ZNF827, CEP128, DYSF, SFRP2, NDUFA12, ATP5IF1, SCN3A

Column: PHY2-12-e70143-s008.xlsx-MFGRD_FFGRD_padj-Unnamed_6
Genes (17): SYNE1, MAZ, TNC, ATRIP, ZMYM3, AAAS, DLG2, PARN, MRPS30, TLE4, STK10, USP46, COL1A2, PGM5, EFHD1, KIFAP3, CTNNB1

Column: PHY2-12-e70143-s012.xlsx-MC_MCD_padj-Unnamed_6
Genes (1318): NKD1, LAMB1, TRPM2, PTGS1, HHIPL1, TMEM135, SLC43A2, PDE3B, TRDMT1, SPATA20, SYNGAP1, ZFP36L1, PLIN2, FILIP1, RPA2, NOC4L, PRSS35, CASK, HEYL, ITPKC, STX6, ZMAT3, FBXO21, C1S, NPR3, MYO1D, SLC25A25, TRANK1, THEM6, PRR5L, CYCS, PFKFB3, NTMT1, HIF3A, METRNL, TRIM2, CCPG1, ZNF207, ACAT1, SERPINB1, JPH3, MYH10, DPT, ETFDH, CITED1, TAMALIN, AMZ1, SZRD1, MCL1, MAP4K5, PCOLCE2, AK1, PAFAH1B3, STAR, RBMS1, KCNMA1, COL16A1, NAMPT, SEMA3C, ANKRD44, SV2C, ASRGL1, TOX, RUNDC1, RNF149, SORBS1, H2BC18, OSR1, COA7, HDGFL3, PPP1R1B, MGST1, RFTN1, SRPX, BNIP3, DENND2B, KLF9, HIVEP2, WNT2, SCN3A, ETV6, ZFYVE9, SELENBP1, EHMT2, DBNL, ZRANB1, DHCR24, ABTB2, RITA1, LIMCH1, GLIS2, PLAC9, TMCC1, SLC10A6, CFAP298-TCP10L, AGPS, AVPI1, P3H2, CNKSR3, SCD, RCSD1, MAGED2, NFKBIA, COL4A2, ZDHHC13, ATP12A, DTNA, RPS19BP1, ITPKB, CPT1A, COL28A1, AIMP2, WARS1, DLAT, PAM, DEF6, CAST, MMP23B, C6orf120, SPOUT1, CALHM5, CDH11, ALAS1, DYNC1I1, KIFC3, EFNB2, CNOT11, SLC27A4, DCLK2, CIAPIN1, HMOX2, VLDLR, ECH1, SHMT2, MMACHC, EPDR1, VEGFC, HDGF, DAAM1, FADS1, FEM1A, MPP1, CYS1, BMPER, IGF2R, SMIM3, DCTN2, AKAP12, PSME3, UBE2G2, MYBL2, APP, PKN3, TSACC, UPP1, GRIN3A, UCP1, ATL1, TMTC2, MTG2, CEP15, XAF1, TRIM25, PLIN4, STK40, PEX19, TCN2, PCSK7, CD14, ABCD2, TTC38, SOX12, QSER1, ACTN4, GPX8, PLCD1, HACD4, POMT1, ATP8B2, LIPE, SDC1, ELMOD1, NUDCD2, BDH1, SLPI, TRMT9B, EHHADH, SLC39A14, TGFBI, MAN1A1, PRKRA, RPIA, ZBTB20, HDAC9, CKAP2L, GRWD1, CDC50B, TMEFF2, MYC, EMC9, NPHP1, SNTA1, CDC42BPG, ELAC2, TMEM119, ENAH, VPS36, MSMO1, GAS7, GNAI2, LOXL3, IFT140, KCTD10, TMEM59L, SLC6A4, F2R, NR3C2, ECHS1, ELOVL6, CITED2, NIPAL2, CTSZ, MAGED1, EVI2B, ARAP1, EDIL3, CCL2, FGF7, MPZL3, CACNB1, ATP6V1E1, CD200, RADIL, EDEM2, ACVR2A, CDH13, POLR2E, TRIQK, LEO1, GPNMB, RIOX2, POLK, GDF15, ANO8, PDE1A, SLC39A10, SMAD1, NUBP2, WDR46, ANKRD17, EIF4EBP2, GSAP, USH1C, IL33, SNRPG, EHBP1, FAM234A, DBNDD1, SERPINF1, DPH1, FEZ1, KSR1, TXNRD1, DNM1, SLC39A1, TNFAIP2, LFNG, LRRC8D, TMEM176B, SORT1, ASPN, DSEL, MINDY2, FZD6, RTKN, MYBPC2, ATF5, OBSL1, SLC38A3, JAM2, GLRA3, EREG, JPH2, KLF13, TNFAIP6, HSPB6, ZFR2, PRSS23, GPD1, GTPBP2, CFB, NRXN1, SON, PDE1B, NPNT, CDYL, DLC1, MRPL41, SNX14, ID3, ITSN2, ARHGEF2, THOP1, ETV4, CNTLN, CYP27A1, SIX1, SLC44A5, APBB1IP, RAVER2, AXL, DDIT4, FBXL6, CLXN, METTL23, KGD4, TALDO1, CRTAP, FGD4, SLC1A3, B3GNT9, STAMBPL1, CYP17A1, TIMM8B, PRKCD, SLC2A3, ADCY6, SLC7A8, RNF144B, PAQR3, ARMCX2, FAM162A, FAH, PAMR1, CRLF3, ADAMTS18, CAPN1, KIAA1614, ANK2, RBP1, FLRT3, FGF18, RAB7B, SORL1, SORBS2, SAXO6, FAS, LNX1, CATSPERG, ASPH, PGGHG, FBXO34, TRARG1, ADIRF, ARHGEF17, PLIN1, PRELP, PTGFR, SNRNP25, SHCBP1L, ZBTB46, LPL, VMP1, IGDCC4, SFMBT2, PGP, COL18A1, PRADC1, EFHD1, HOXA5, TOM1L1, NDUFA2, MORN4, DRC4, PTX3, IRAK3, BCL3, GSN, SEMA3B, IGF2, PLAU, ECHDC3, SGCE, GPSM3, ID1, COQ8A, GPM6B, LANCL2, LRP1B, PLD2, MAP4K3, PIGB, RTN4RL1, LTBP4, TENT4A, GADD45G, TRPC4, APPL2, ATAD3A, SFRP4, CLSTN3, TBC1D2, SLC26A8, RXRA, PLEC, SHF, TCEA3, HEY1, FGL2, MOGAT1, SYNE1, PPP2R2B, TIMM17A, MOB2, TMEM218, STBD1, FUT8, NMI, ADK, TMEM26, KCNJ2, TIMP1, CIB2, IL33R, SLC12A3, SERPING1, ERBIN, PI3, PPIP5K2, INTS7, SAMD14, GLUD1, GREM1, CDK20, F2RL2, RHOJ, LSM4, PTK7, LYSMD2, APLP1, ACER3, CD47, XYLT2, SPRY4, MGST3, MCC, IGFBP3, MTARC2, CTU2, NR1H3, TMEM120A, TMEM51, CCT7, MYH14, TPI1, KLHL5, PLPP2, RHOD, MGLL, SLC12A7, PARD3B, TGFBR3, PCDHB14, GLO1, ARMC12, CHI3L1, SNX10, AKAP1, SMPD3, PIERCE1, ATP6V1H, ALKBH5, C3, IVNS1ABP, CANT1, SNX18, NFATC1, KCNS3, SCP2, TMEM143, TMEM9, LRBA, DSTN, IL27RA, TECR, TNFSF12, RPL28, PLCB1, NAV3, RRAS2, B3GLCT, EIF2B1, CFAP45, TIAM1, PRKAR2B, TSHZ3, PODN, VCAN, NAB1, PNPLA7, SERHL2, SCG5, RRAD, LTA4H, ANTXR1, ABHD11, SMG1, NRP2, NRIP3, ACSL5, FMO3, LPCAT3, TKFC, IRF2BP2, USP15, CD248, SCARA3, ISOC1, TLE4, SIGIRR, CCND1, SCARA5, STEAP1, GNS, STAB1, ENO1, CDH6, CARD19, SLC16A2, HSPA1A, RSPH3, DUSP6, TENM4, MDGA1, HACD2, SLC38A5, RIN2, TPPP3, COL21A1, ACSS2, CELF4, TG, FBLN1, FKBP5, CCND3, HCCS, SNRNP70, ABHD15, TRERF1, MPI, KYAT3, PEX11A, GLCE, IRAK2, UCP2, CCDC3, OXT, CHCHD5, SH3KBP1, RASD1, SLC2A4, ORMDL3, FURIN, ATL2, FMNL3, CARD10, ABHD12, ABCG1, MTX1, ADAMTS4, TNFSF13, BACH1, TMEM132C, MGAT4A, SLC20A1, TXLNB, ANXA7, PPP3CA, FCGR3A, ADRB3, MRPL19, IRF8, RNF34, DDHD1, DUSP4, FAM78B, TUT7, MORC4, ID2, FGD1, SFRP2, IDI1, CMIP, BMP4, PDK4, LPAR4, COXFA4L2, SPTBN2, SPDL1, FLNC, CD36, CHPF, SCD5, CCDC148, TERB1, TOR2A, KANK1, RCOR2, STX10, ABCB5, HSD17B10, MCAM, MSTN, BLMH, FNDC5, ARB2A, RFXANK, TNNI2, SNAI2, MCUB, SPRED3, LACTB, PCDHGC3, ZNF654, CD82, PIAS3, ELN, GPAM, TBCE, DLG2, ARG2, GRIK2, DOC2B, PIK3R1, GYS1, TNS1, PLXNA4, AACS, CHL1, NR2F1, S100B, STAC, SLC9A9, ADRA2B, GAREM1, WWC3, EPB41L1, ARL4A, FBXL7, FAP, CISH, GEMIN6, PNPLA2, NTN4, DPY19L1, DEGS1, ACAA2, CIRBP, JAGN1, H1-3, ZFP36L2, ST8SIA4, SIK2, MT1A, EML1, TAF9, PKIG, FEN1, VKORC1L1, PRXL2A, SEPHS1, NID2, HNMT, PAF1, ELK3, DNAAF4, MFAP3L, HTRA3, CEBPA, IFIT5, PES1, PANK1, ITGAX, JAG1, LIMA1, SLITRK2, EEPD1, SYNC, DCLRE1B, CA13, RGCC, HECTD2, TTC36, ALOX12, APTX, SMOC1, GLYAT, HAPLN1, TBC1D10A, VSIR, SLC25A16, PGRMC1, CFAP99, HSD17B8, ESM1, CARD11, KLB, DCTD, THEM4, PYGL, GLUL, PTN, APLP2, MVD, PPP1R18, AHCYL2, RABL6, CHRNA5, SPTBN1, PIGW, MRAS, SNCG, AVPR1A, RAD21L1, MATCAP2, GNA11, NAPA, RIMS3, ABI3BP, AK2, SPEG, LMCD1, CPM, CFAP100, SKIC3, TPM2, PPIF, COIL, CACHD1, STAG3, SFRP5, ATOH8, UBE2Q2, KLHDC3, MFAP2, PSMB8, FOXO4, PPP1R26, EPB41L4A, KAZALD1, ID4, AARS1, KBTBD8, PLTP, RAB40B, AEBP1, RCL1, ZNF521, ACADVL, TRNP1, GLB1L, NR2E1, XPNPEP2, FBXO2, AREG, CADM2, CALML4, PLA2R1, MAP2K7, NPAS1, ITPR2, PGD, CAVIN1, DGAT2, MRS2, PFKFB1, SPTB, PI15, CPQ, SPATA18, NELL2, MED31, CCDC192, PFKFB4, BGN, BATF3, STEAP2, NCALD, CACNA2D1, ATM, COLEC12, PTER, ARHGAP24, S1PR5, IGFBP6, ENGASE, NECTIN2, ADCY3, COPZ2, EPB41L3, TTI2, ANO1, RGS9, GPAT3, DNAJC1, GARS1, NETO1, IFT81, RASSF3, FASN, NFIX, GPM6A, PPP1R3B, DEPDC7, BLCAP, SIRT5, TMEM97, THRSP, DESI2, MAOA, INSIG1, COL4A1, MAP4K4, H2AC6, CYP4F8, TTC17, SLCO2A1, TIMP3, NOTCH2, THRB, TNRC18, DHODH, CPED1, GMNN, S100G, FCHSD2, PGM5, ZNF423, TSPAN12, NEXN, PCYT2, SAMD11, PPARG, EHBP1L1, MYOF, CHST15, TXNDC16, AKIRIN2, FGFRL1, PLEKHG5, WSB1, SURF2, P3H4, PPP2R1B, FOXRED1, RAB2B, GPC4, BDKRB2, CRABP1, BTG1, DENND2A, PHB1, TRAPPC6A, HS3ST2, FZD4, SULF1, G6PD, SBNO2, FAM241A, OTULINL, NES, NT5C2, ACO2, TMEM120B, NAT10, ETV1, SLC27A6, COL9A2, TINAGL1, NIPSNAP1, PTGFRN, SASS6, KLHDC8B, PRPF4, ABI2, SSC5D, C1QTNF1, EIF4EBP1, STARD10, FXYD6, WDR35, ATP5F1B, CKB, LRATD1, POFUT2, GLS, HNRNPF, NT5C3B, CNRIP1, TRPM3, KLF15, TUBG1, TENT5B, KLHL25, CCSER2, EPAS1, UMPS, JAM3, TEX9, RUBCNL, HERPUD1, SLC3A1, ACSL1, DECR2, CRISPLD2, ALDOC, LTBP3, YPEL2, PTGER3, RPH3AL, PICALM, RTN4RL2, GALC, ARHGAP28, SLC4A2, FHOD3, UNC45A, IL1A, SH3BP2, CLVS2, ARID3A, CDC42EP5, MMP15, PDK3, TBC1D19, MRGPRF, WDFY3, C2, CDKN2D, TAP2, LRRFIP1, SFRP1, LOXL1, CAT, SEMA3D, POP5, CPXM2, SLC27A3, RAB29, PAK1, DAPK1, MFAP5, MICAL1, IFT74, MTSS1, FERMT1, PROCA1, GGH, HSD3B7, LAMA3, CLP1, CPXM1, DDAH2, SMOC2, CTNNAL1, BCAM, LRRK1, H1-6, CHRDL1, NEK9, C1QBP, ABRACL, NYNRIN, TBC1D20, CHD3, HOXB3, C1QTNF3, TMED9, ADGRB2, BTBD19, SDC4, NDN, RTN3, CEP112, YAP1, IRX3, POLR2D, CRYZ, NYAP1, FXYD1, SYN2, DIS3L, TTPA, IL17RC, DST, SGCB, ZNF532, FAM171A1, SMYD2, ASAH1, KANK2, RRP9, ERAP1, MBNL3, GRAMD2B, LPIN1, PDGFD, RASGEF1B, CLEC11A, LHFPL3, ME1, RHOT2, WFS1, EFEMP2, ZNRF2, PTCH2, TM4SF1, TCIM, EFNB1, GADD45A, CHP1, ADAMTS10, GCA, H1-5, EME1, CCDC88A, PLEKHA4, PFDN6, SLC4A4, FCHSD1, BTC, SYTL2, IFIT2, RDH10, ISOC2, TSPAN13, HOGA1, TUBA4A, PLPP3, NET1, FITM2, PER1, PTPRQ, DCN, STK3, HK1, SYNPO2, NOP10, PPP1R1A, TOLLIP, MKNK2, GLTP, KIZ, MAP1A, RFK, HS6ST1, PDCD4, SEMA5B, MYO1C, ABHD5, NPR1, RXRG, MYBPH, PDE4D, NR5A2, ADORA2B, KLHL7, GUCY1B1, TIMM8A, AMN, CKS1B, ARRDC5, INIP, THY1, JUN, CMSS1, ANKRD29, ZNF827, CRLF1, ANGPTL1, KCNK3, SNAP91, ESYT1, C1R, MFAP4, TPST1, TRIP6, RELL1, DLG1, RSPH9, ITPKA, MITF, PCOLCE, PLS3, APCDD1, DMKN, CNGA3, FSTL5, SESN1, NCOA7, ECI1, AGPAT5, PLAAT3, CTHRC1, ACSM1, SLC9B2, FNDC4, CAV1, WARS2, ITGB8, TTC28, RARG, ZNF219, LHFPL6, JCAD, HADHB, JAKMIP3, EPHA4, MRPS35, ADIPOQ, SEPTIN9, ACO1, GPX7, DPF3, SORBS3, PODNL1, MICOS10, ALDH1A1, FGL1, SMARCA1, BACE2, FGFR3, CROCC2, FOXF1, EHD2, SS18L2, POR, MED20, ATG4D, PIK3CD, XRCC2, EIF1AX, SCFD2, SRP54, RGS3, CAVIN2, PIGF, CDAN1, POSTN, ADCY5, OSBPL6, MLXIP, TRPC1, PTGIS, COL15A1, ECM2, HBEGF, ORC3, ZBTB16, CA11, CACNA1A, FUCA2, DCBLD1, GADD45B, F3, MARCHF11, HEXIM1, SARM1, DKK1, TRAF3, TBXA2R, ELOVL3, ADRB2, JADE1, PTPRJ, DHX30, MRC2, TRIM8, FBLN5, MYH6, COL8A2, ITGA6, ATP5MC3, HK2, GASK1B, CYP39A1, TTC8, IL16, PLEKHN1, CYB5A, FOXO1, CTNS, SHC1, TSHZ2, FMOD, ARMC8, AJUBA, SCRN1, LMO7, ST8SIA2, TTLL4, CALD1, ACVRL1, RAB27A, NHERF2, BCL2L11, SCUBE2, CRLS1, STXBP2, ZFP69, RGS2, PCSK6, PNO1, TST, MTMR11, NELFB, EIF3B, ACSM3, WDR59, FRMD4B, PHLDB1, TGM2, CASP8, MTG1, ENPEP, DRC10, RBM4, KALRN, RAB11FIP3, GRHL1, YWHAG, ITIH5, ITGA3, PHF2, FRMD4A, C12orf75, ARRDC2, PCK1, SEMA5A, CDH3, SNX16, SPTAN1, MLXIPL, RAB20, LSS, ACACA, MYL6B, ACTC1, BLVRA, OPTN, STK10, RAB18, STAT5A, C11orf65, TRABD, HNRNPA2B1, LUM, SLC8A1, PARD6B, THBS2, DTNBP1, RIN1, DIPK2A, PITRM1, PDGFRL, AQP3, ITGB7, RTL5, C2orf69, FUZ, NEU1, LYST, IL6ST, NEK6, INAFM2, CIDEC, CMTM3, SLC44A2, ADISSP, TSPAN17, MLYCD, EML6, EMG1, RAB3D, NUCB2, PKDCC, POU6F1, PITHD1, TMEM35A, ABCB6, DDIT3, DSG2, RTN4, ZNF300, ZNF703, CCL19, VEGFB, DDX41, GAB1, ADAMTS17, CD163, RIC1, VDAC1, FABP4, LTBP1, PDE7B, THBS3, PSD3, RBM38, PRX, RABAC1, GRP, GBP5, DPYD, PTPN13, SYT17, SIGMAR1, ABCC3

Column: PHY2-12-e70143-s011.xlsx-FC_FCD_padj-Unnamed_6
Genes (488): INTS7, NIPAL2, RGS3, TMEM119, IDH3A, DPT, CNGA3, PPP1R1A, SNTA1, THRSP, PRX, LTA4H, LTBP4, RXRG, MCC, SIPA1L2, BLM, PRELP, MMP15, ALDH1A3, KIFC3, PAK5, CFAP91, CLVS2, COL11A1, OTULINL, CYP4F8, OLFM1, COL8A2, LHFPL6, TEX9, ADCY5, ALDH1A1, TRAP1, ARRDC5, POSTN, EPHB2, PLD2, NTPCR, AURKB, SYNC, IL15, SFMBT2, IKBIP, MCM4, COL16A1, TRPA1, SORBS3, TBCE, SCFD2, PABIR2, CCDC192, STAC, ARSI, GPM6A, TFCP2, PAMR1, HNF4G, DTX4, RTN4RL1, AACS, PRSS35, ACTA2, KLHL25, SLC9A9, LRRFIP1, RAB3IL1, IGFBP6, DENND11, GPC4, ARHGEF10L, ACSS2, FLRT3, ACSM1, TTC3, SPTBN2, OPTN, SCG3, PLEKHA6, SPRY4, DYNLL2, UBE2Q2, ABCD2, CA13, LRSAM1, HSPB7, MTSS1, TOM1L1, ANXA1, NEXN, TSPAN18, BTBD19, ZWINT, IRX3, HTRA3, CTNNA2, EPDR1, MBNL3, BRPF3, BDH1, CNRIP1, AKAP12, CTHRC1, CCND3, TBC1D32, ACTG2, RARG, FEZ1, SEC11A, DENND2A, AFF2, PAQR3, TTC36, CEP78, CRABP2, FAP, WDR17, COLEC12, MEOX1, ID2, PI15, TPM1, CTSZ, FABP4, SMAD1, HAT1, LIPE, PTX3, MOSPD2, C3, EDNRA, KIF1C, RGS4, CFB, RBM38, SLC3A1, HDAC9, LTBP3, RALGAPB, CCL19, SLC16A14, CACNA1G, PLAU, ACSM3, SBSPON, ENPEP, COL28A1, TPP2, DCN, SLC6A4, SLC4A3, DEF6, ATP10D, MASP1, HEATR5B, H1-6, CA11, CROCC2, TRIB2, IGF2, FBLIM1, EME1, DDX11, ESYT1, IQSEC2, PTTG1IP, DEUP1, RGS2, S1PR5, TOP2B, IGFBP3, MRGPRF, TTLL4, RSPH9, AIG1, SSC5D, TSPAN12, HS6ST1, CD36, ORC1, GOLGA1, CTSV, SMAD2, CHAF1A, TXNRD1, SLC27A6, PTPDC1, PAK1, FGFRL1, DENND2B, MRPS30, CD247, SMOC1, TPM2, ADAMTS4, ABTB2, ACER3, SNUPN, NRIP3, NCKAP1, ZNF532, APBB1IP, HERC2, MLXIP, WFS1, BCAR3, TLE4, SEMA3C, NAV1, RADIL, ACSL1, MAOA, NHERF2, JAKMIP3, PDGFRL, CLMP, TMCC1, MYRIP, CPM, ANK2, S100G, NR3C2, NPR3, SMPD3, AGK, PGM5, EGFL7, GPNMB, APCDD1, INHBA, SLC9B2, CAVIN2, PLIN1, NES, MPND, CDC42BPG, NID2, SLC43A2, ROS1, CTNNAL1, TCEA3, PER1, CRISPLD2, PAPPA2, PSMC3IP, PDE3B, SHF, SFRP4, KDM1B, ZBTB16, NMI, NEDD9, GAL3ST4, NET1, TRMT9B, USH1C, MCAM, DNM1, DUSP11, ADAMTS10, JPH3, SPRED3, CLEC11A, MLPH, WIF1, MTMR11, ARL4A, DYNC2H1, HNMT, PLIN4, SBNO2, OXT, MYC, DES, ZBTB12, CTSC, CASP8, FCGRT, PSAP, TM4SF1, ANXA13, PPFIBP2, DNAJC17, FOXO4, RPH3AL, PEG10, ACVRL1, PPP2R2B, C1R, ZFP36, SFRP2, OSR1, DPYSL3, CXCL6, CCDC40, KIAA1614, DUSP4, FXR1, UHRF1, LACTB, CHGA, GADD45G, RBM43, IL10RA, DBP, FUCA2, RRBP1, RASGEF1B, C2, B3GNT2, BCHE, CCDC159, RCOR2, PCSK6, RHOJ, CFAP100, RIMS3, SLITRK2, GLB1L, ALDH16A1, ARHGAP23, PLPP3, HEATR3, MRAS, CYS1, KLB, ARMC12, FMOD, ABCG1, S100A14, PTN, NUAK1, PSTPIP1, NECAB2, SLC16A7, ATAT1, PIK3R1, LUZP2, CCN2, ATOH8, NUP153, PROCA1, TIAM1, PPP1R26, CTSK, LMO7, PDK4, FZD4, TPP1, YWHAH, HSPB6, CDH13, CNN1, SEC16B, ITIH5, ZWILCH, HEPH, MARCHF11, FBXO21, SLC25A44, PDE1B, SFRP1, SGCB, ST8SIA4, TCN2, NOL10, BMPER, CALML4, NR5A2, SAMD14, PAPOLA, PDE4D, CD82, PER2, CABCOCO1, FHAD1, ARL6IP6, ADIPOQ, IL16, RABAC1, VLDLR, CARD10, CHN1, TIMP2, CEBPA, LMNB2, UNC5C, DDAH2, KANK1, NEMP1, SCUBE2, SESN1, STEAP2, GTF2H3, ANXA2, FURIN, XPNPEP2, LIFR, ATP23, COL21A1, EPB41L3, MYRF, FEN1, CPNE7, GFRA3, ICA1, JAM3, CACNB1, TNNI2, LRP1B, FKBP5, EPSTI1, WFDC1, CKS2, PLS3, CEMIP2, AMZ1, CD248, CAMK2A, TUBGCP3, STK3, GASK1B, GPAT3, SORBS2, DRC10, SCP2, SORL1, SQOR, ZC3H18, DRC2, GLYAT, GREM1, GAS7, AREG, TCIM, PLEK, NAA35, DOC2B, SH3TC1, RTN3, LPCAT1, ELOVL6, SPATA18, GART, SACK1D, FNDC4, DGAT2, PDLIM5, CLASRP, GLRA3, LTBP1, DCBLD1, MARCHF5, SQSTM1, AK1, TBC1D19, FABP3, COL12A1, SNCAIP, RTN4, ACSL5, GPM6B, DTNBP1, PCSK7, FASN, YLPM1, SMIM3, H1-5, EZH2, JPH2, ATP12A, CAST, SV2C, SUCLG2, NAP1L4, HSF4, STX10, TENT5B, TSHZ2, CLSTN2, PDE7B, SCRN1, TMEM201, ACKR3, PPP1R1B, DONSON, EXOSC2, PARP9

Column: PHY2-12-e70143-s005.xlsx-MFGR_MFGRD_padj-Unnamed_6
Genes (850): FNDC4, NRG1, TRPM2, CDH2, ABLIM3, CDK15, LGALS3, ZDHHC13, MIMS2, CNGA3, ITGAX, STXBP2, DEF6, SRSF2, SYNC, USP2, SORBS1, TRPM3, RGS2, HSD3B7, RAB11FIP3, ABCA6, SLC8B1, CYP11A1, CCND1, TET1, HSD3B1, GAL3ST4, SYBU, JPH3, RSPH9, AURKA, EME1, PLBD1, LCTL, GLUD1, DPT, SCARA3, ADD3, TFPI2, TRANK1, PLAC8, PALM3, DNMBP, SH3TC1, PDE4A, MMP15, HIF3A, ALG8, SMAD1, CRABP1, RRAGD, ADAM9, CAST, TOP2B, SPARCL1, PAX8, MT-ND6, DENND2A, PTPN13, B3GNT9, CEP97, GAB2, GASK1B, SH3KBP1, DYNC2LI1, CAMK2A, ANXA13, MGME1, MGAT4A, ALOX12, FKBP5, PKN2, SLIT3, PDE6B, GPR19, CFAP100, CELF2, RNF157, TBXA2R, STC1, PAM, XPO6, TONSL, PPP1R26, SHF, PPM1N, TRAF3IP2, ISLR2, IGFBP6, DCLK2, RAVER2, DDIT4, POSTN, LACTB, RASEF, PLTP, TDRD3, RAB7B, PGM3, TCEA3, NELL2, RAB15, PGM5, AXL, TP53BP1, FLNC, TMEM54, PFKFB3, SORT1, TRIM8, SLC25A21, COL21A1, SLAMF7, SORL1, C2, NARF, EHMT2, SMOC1, ZBTB46, TSPOAP1, CARD11, CRABP2, AFF2, PI15, UBE2Q2, SYNE1, DENND11, FHIP1A, COL28A1, CARD10, RBP1, SCG5, WBP1, PYGL, CPZ, FUT8, SARM1, VEGFD, CPXM2, WIF1, PEMT, ABRACL, HMGN5, MPND, TGFBI, PEG10, ACTC1, CITED2, SLC26A6, ST6GALNAC6, LGALS1, KLB, C12orf75, FMNL3, ST3GAL5, ARL15, OMD, CARMIL1, ENG, CS, ATP12A, ARAF, SFMBT2, PDE7A, AK2, SNUPN, MCUR1, PPP1R18, TTLL5, CTHRC1, DACT1, LTBP3, ELOVL6, TRMT9B, PROCA1, RILPL1, MFAP4, KLF2, EPB41L4A, DES, PMP22, BUB3, CD36, CABCOCO1, AP1S2, TRIL, OTULINL, ACSL5, OPTN, SEMA5A, ANKRD6, LRRN4CL, PYCARD, DCTN3, TIMP3, OSR1, MLLT11, GREM1, PTX3, FGF18, MGP, SGSM1, IGFALS, RIMS3, PLPP3, WHRN, DBNL, KANK1, ANO10, ASPHD2, PLPP2, PTGIS, ZC2HC1C, SNTA1, SMOC2, VAT1, RENBP, STK3, CALHM5, CFL2, CYS1, KCNK12, TBCE, APP, SLC46A3, GUCD1, ZBTB47, PODN, LDLR, BPGM, SUPT3H, RTN4, CCDC12, GPAM, SLC27A3, RELB, UBXN8, PDE6A, MPDZ, ZWINT, SOST, VIM, FBXO21, DHODH, ME1, SBSPON, SIX1, NDUFA12, CAMKK1, CES2, FILIP1, SSC5D, CDC42BPG, ENPP1, SCRN1, PARP8, ASMT, HSF4, RGS3, TCFL5, NPHP1, SACK1D, ST8SIA4, VNN2, MICAL1, ARMC12, APLP1, ST8SIA2, ANK2, PHF2, GLB1L, C1QTNF1, ADAMTS17, RNF145, FAM114A2, DPYD, SLC39A8, SHC1, CPM, AACS, SHOX2, RAB27A, ETV1, FGD1, ARL6IP6, RPH3AL, MBNL3, DTNA, TTC7A, RPS6KA5, FERMT1, SUCLG2, EFS, CASP8, TUB, CALML4, ARL4A, WDR59, GPRC5A, DDAH2, HSD17B14, MCC, GPM6B, EMP1, LMO7, C1R, LTA4H, STAC, NID2, GLCE, DOC2B, RTP4, TBC1D2, LHFPL6, DLGAP4, ZMYND11, DLC1, WLS, H1-5, HACD4, MBD2, LRRK2, CHST15, CCN2, IFIT2, VEGFC, ID1, CTSK, GALK2, HERPUD1, PLIN4, CALR3, FXYD6, ODF2, PLEKHA4, NUAK1, CISH, PDE7B, MID1, ALDH1A1, JAM3, COL8A2, GALNT16, UNC5C, ADCY7, CLIC1, TMCC1, DLG3, SMPD3, HSPB7, ST7, AKAP12, MPO, EPHA2, PDE4DIP, PAPPA2, CTSV, AIF1L, SMAD2, SORBS2, MAPKAPK3, MAP3K8, PAQR3, APBB1IP, RRAD, CYP39A1, APCDD1, COXFA4L2, RTTN, ERLIN2, ELOVL5, INHBA, CD163, HS6ST1, TMEM51, CRISPLD2, PLXND1, XPNPEP2, SPSB1, CLSTN2, DPP3, PRSS35, NR5A2, MLXIP, MTSS1, MBNL1, LRSAM1, COL1A2, ALDH1A3, CCDC192, CFB, NRXN1, PNPLA2, CDH13, BMP4, SCFD2, ITGA3, PTPRG, SNCAIP, MAFB, TMEM132A, HSDL1, CFAP298-TCP10L, LYSMD2, SMARCA1, LXN, TMEM132D, EPDR1, SEMA3D, S100A16, PTN, PPP1R1A, AGFG1, FZD6, TPST1, HECTD2, RPS6KA1, ESYT1, SCP2, ARG2, ABCB5, IRX3, OXT, BBS2, LRRC55, PRELP, S1PR5, WWC1, HPCAL1, COL18A1, RPS19, TSLIG3C, ARRDC5, ARHGAP21, SLC38A5, SNAP23, SNX6, CFAP45, CEBPA, ATOH8, CD247, NR1D1, ZBTB7C, PLCXD2, KIF18B, FEZ1, LUC7L, SLC20A2, TMEM108, PIK3R1, LRP1B, SMPD1, CHI3L1, EML6, CTR9, AMBRA1, ARRB1, SIGMAR1, SDC1, PRICKLE1, PDE4D, ARHGEF10L, NEDD9, ACACB, SPTB, DOCK8, KCNJ6, CMTM3, XAF1, DNALI1, MFAP2, ASAH1, AVPI1, TXNDC16, NINJ2, APOD, ARID5B, CYB5A, RGS9, TMEM161B, SLC8A1, DAP3, ADAM15, RAP1GDS1, PAFAH1B3, CLN3, ADAMTS10, CTSL, ATG7, KLF9, PDK4, CCL19, SLC2A6, DCTD, GPC4, SLC17A9, HARS2, CNRIP1, AK1, RAPGEF2, THSD4, TOM1L1, KRT16, EXOC1L, NYAP1, ZNF827, PAK1, CUL1, CCL2, PER1, RUBCNL, NET1, DNM1, C1QTNF3, RIMKLA, NMI, DTX4, BTAF1, MAPK11, LTBP4, LIFR, KSR1, BTG1, S100A2, CEP112, NES, FEN1, ABCD2, LNX1, GRIK2, MRGPRF, CDAN1, DCC, NPVF, KHDRBS3, H2BC18, MCUB, PAFAH2, BACE2, MTMR11, HOGA1, MASP1, SPTBN2, CLVS2, LYPD5, PTPRA, DHRS3, HMGCS1, CARS1, GLRA3, SLC10A6, GRHL1, PDE3B, ANKRD29, CHN2, ITIH5, SHBG, MORN4, DSTN, TTC17, ZFP90, ITGA6, CLEC11A, NR1H4, CLXN, DUSP4, DHTKD1, HERC2, TRPV2, GPNMB, PPFIBP2, UPP1, PPP1R1B, ARHGAP24, GJC1, PKN3, COL13A1, ANXA7, IGDCC4, MARCHF9, GLTP, NKD1, CSPG4, RAB32, CPXM1, SLC16A2, NECAB2, RUFY3, CEBPZ, FHOD3, ATF3, HSPB8, TSHZ2, ERG, METTL26, CBX2, NT5E, TNS1, MYBPC2, CPPED1, POLG, SLPI, RTN1, PDZRN3, DRC10, THRB, SESN1, NACC2, IRAK2, IGFBP3, MCF2L2, KCTD10, ACP7, DAB2IP, ARMCX6, PLS3, NOL10, FAS, SFRP4, TTPA, EMP3, TRNP1, FST, THBS2, SPON1, MYL6, CNR1, BMERB1, WARS1, RGS16, RANBP17, RADIL, MARCHF11, RAPGEF3, ID4, SPRYD3, TMEM178A, GAREM1, FZD4, EPB41L3, FZD7, PODNL1, PLEKHM2, SMIM3, KDM4B, CTC1, PDGFRB, OSGIN1, ADAMTS4, ANXA1, SFXN3, PKIG, MED20, PLEK, ENPEP, ZNF219, ZBTB16, BLTP2, EPB41L1, MALT1, RHOBTB2, ACSL1, PLIN2, PLD2, LIMCH1, GRB2, ANGPTL4, SPATA20, C1orf115, KAZALD1, MOCOS, RARG, SCUBE2, PLXNA4, FAM78B, SMARCA2, DICER1, TAF4B, FLRT3, NRIP3, GPR85, DNAJC1, SLC12A3, RTN4RL1, TTC38, SERPINF1, NPR3, ZFP36L2, MKNK2, PRX, CADM2, BECN1, GLUL, DGKQ, NFKBIA, DIS3L, COPG2, GGCX, CHPF, PLIN1, DCLK3, FGFRL1, PPP2R1B, IRF5, GHR, PLCB4, STAMBPL1, FUCA2, S1PR3, EREG, AJUBA, VEGFB, PDGFRL, PCBD1, IVNS1ABP, ARL4C, NFIA, PCOLCE2, COL16A1, ADCY5, AARS1, ATF5, IGF2, HS3ST1, ATOSB, LTBP2, SLC1A3, LHFPL3, EBF1, CD248, SIGIRR, MAMDC2, FMOD, ADIPOQ, PTGER4, TMEM135, LTBP1, FABP3, NR3C2, JPH2, LPAR4, GTF3C6, PAMR1, P3H2, TCN2, KIDINS220, PLGRKT, RHOJ, DDIT3, FAM81A, SLC38A3, PIAS3, CKB, ACVRL1, EHHADH, CTNNB1, SFRP1, PSTPIP2, ACOX3, PRIM2, ATXN7L3B, FBP2, LIPA, TBC1D19, HNMT, TAP2, MYO1C, POLR2E, CYSTM1, ADAMTS9, AEBP1, CXCL6, IQSEC2, RNF149, CHL1, LTB4R2, STAT5A, YPEL2, CCND3, HSPB6, CA13, SLC25A16, FURIN, RCOR2, CREB3L2, KRABD2, CD200, TMEM35A, LMNA, TPM1, S100A4, SBNO2, SV2C, MAOA, S100G, SPATA18, SULF1, SLC4A7, TENT5B, LAMA3, USH1C, BDKRB2, SFRP2, TNC, TRIM25, CANT1, GLIS2, RAB2B, FBLN5, BTBD19, FOXO4, SLC6A4, RGCC, YJU2, CDC42EP5, TMEM119, MAP1LC3C, ANGEL1, BTD, LANCL2, CD274, MAZ, ABCG1, SLC3A1, CIAO1, DENND2B, POLR2D, PLAU, VSIR, POGLUT2, PRKRA, NEXN, GDF15, SEMA3C, RAB40B, GABRB3, ESM1, TROAP, SLITRK2, CIC, RBMS1, NUCB2, ZNF532, MCAM, COL4A1, ZNF423, TIMP2, STK26, RESF1
